Paper: PMC10079535
Gene lists read by software from the paper's tables and supplementary files (Rummagene). Names were converted to human gene symbols, whatever the organism studied; row order is not kept.

Column: 41388_2023_2645_MOESM12_ESM.docx-0-Gene
Caption: and calculated using the 2−ΔΔCq method [50]. Primer sequences are listed in Supplementary Table **4**  Table S4
Genes (8): LEF1 MYC CTNNB1 MCL1 EGFR CCND1 SRPK1 BCL2L1
